Paper: PMC8497615
Source: Rummagene, which extracts columns of genes from supplementary tables. Genes are given as human symbols even where the study used another organism, and not in the table's order.

Column: 41525_2021_Article_244.nxml--Gene
Caption: The most frequent significantly mutated genes (SMGs) across the 430 cervical carcinomas were previously reported5,6,8–**1**  Novel significantly mutated genes not previously reported on in cervical carcinomaKRT8GPX1ZC3H11AOTOP1ARIH1COILTBC1D26RANBP2POTECSPRED3BMS1DNAH12MSNNBPF10FAM155A
Genes (15): ARIH1, BMS1, COIL, DNAH12, GPX1, KRT8, MSN, NALF1, NBPF10, OTOP1, POTEC, RANBP2, SPRED3, TBC1D26, ZC3H11A
